Paper: PMC5352132
Gene lists read by software from the paper's tables and supplementary files (Rummagene). Names were converted to human gene symbols, whatever the organism studied; row order is not kept.

Column: oncotarget-08-430.nxml--Transcription_factor
Caption: GSEA. Consistent with the phenotypic changes observed in neuroblastoma cells treated with fosaprepitant (Figures **2**)  Fosaprepitant leads to gene expression changes at a unique subset of transcription factor targetsUpregulated genesTP53FOXO4NFYAJDP2MEIS1HOXA13Downregulated genesE2F2BRF1TBPKLF7
Genes (10): HOXA13, KLF7, E2F2, FOXO4, BRF1, JDP2, TBP, TP53, NFYA, MEIS1
